Paper: PMC10147771
Gene lists read by software from the paper's tables and supplementary files (Rummagene). Names were converted to human gene symbols, whatever the organism studied; row order is not kept.

Column: 10549_2023_6886_MOESM2_ESM.docx-0-Gene_Card
Caption: Supplementary file2 (DOCX 33 KB)
Genes (58): ACTB ACTR3B ANLN BAG1 BCL2 BIRC5 BLVRA CCNB1 CCNE1 CDC20 CDC6 CDH3 CENPF CEP55 CXXC5 EGFR ERBB2 ESR1 EXO1 FGFR4 FOXA1 FOXC1 GPR160 GRB7 GUSB KIF2C KRT14 KRT17 KRT5 MAPT MDM2 MELK MIA MKI67 MLPH MMP11 MRPL19 MYBL2 MYC NAT1 NDC80 NUF2 ORC6 PGR PHGDH PSMC4 PTTG1 PUM1 RPLP0 RRM2 SF3A1 SFRP1 SLC39A6 TFRC TMEM45B TYMS UBE2C UBE2T
